Paper: PMC7855757
Source: Rummagene, which extracts columns of genes from supplementary tables. Genes are given as human symbols even where the study used another organism, and not in the table's order.

Column: v1.xml-Table_1-Gene_encoding_protein
Genes (26): QSOX2, ALPI, DLK1, TPST2, GOLM1, NTNG1, FAM3D, ICAM2, ENG, FAM20B, ISLR2, INSR, MFAP2, IGF1R, F8, SEMG2, SELE, LIFR, CHST15, CD209, DSG2, IL3RA, C1GALT1C1, MET, ABO, KDR
